Paper: PMC7360774
Gene lists read by software from the paper's tables and supplementary files (Rummagene). Names were converted to human gene symbols, whatever the organism studied; row order is not kept.

Column: 41419_2020_2739_MOESM7_ESM.xls-Sup_Table_1-Unnamed_3
Caption: Supplementary Table 1
Genes (326): NFKB1, CFL1, ATP1A1, RPLP1, DAPL1, CGA, LMNB1, WDR77, MYBBP1A, CCDC180, RPS24, HSPA5, YWHAZ, ILF2, RPS3A, FUS, HNRNPR, LRRFIP1, CALCOCO1, HAUS8, RPS20, RPL23A, CAPZA1, HSPA9, ATP5F1B, SERBP1, HSPD1, SH3PXD2B, H1-5, USP54, HIVEP3, FSCN1, ABCB11, ARPC3, HNRNPU, CHGB, IL1RAPL1, DNAH9, EPPK1, TUBA4A, SYNCRIP, PC, LPCAT1, SURF4, YWHAQ, DYNC1H1, RPS25, RPS7, SLC12A2, SSR3, RPLP0, HNRNPH1, PPP1R12A, ATP2A2, SOS1, CCT7, ZMYM3, PLS1, CDKN2AIP, DDX17, SLC3A2, HNRNPA2B1, DLD, RBMX, MRPS9, EIF3B, RPL13A, RPL36, NUDCD2, SNRNP200, RPL6, GRSF1, EIF3C, CSTF3, RPL13, MYH9, RALGAPA1, TAMALIN, LYN, PRPF8, SLIRP, OBSCN, WASHC3, RPL5, RPL4, FLNA, SPTAN1, DOCK8, RPS16, NPM1, PPP1CA, CCDC60, MRPS31, VIM, RNASE1, H4C1, HSP90AA1, DMXL2, DDX21, TTC6, RPL8, HNRNPA1, PRAMEF22, EIF3I, G3BP2, TARDBP, PCBP2, KPNA2, RPS14, H3-4, HNRNPA0, CAPRIN1, SECISBP2, RPL7A, VIRMA, RPS5, EEF1A1, RSL1D1, AK7, SSR1, CLNS1A, PRDX6, EFHD1, OASL, HNRNPL, HNRNPK, INPP5F, CTTNBP2, FXR1, BASP1, PRMT5, ACTBL2, DMXL1, RPL29, CAVIN4, COPRS, DIS3L2, SPTBN2, KIF11, MAP3K6, GNA12, EIF3D, YWHAE, ZNF8, HNRNPDL, CORO1C, KLK6, DHX30, RPL23, RPN2, VTN, RPL15, DHX37, SRSF1, H1-10, LMNA, SF1, SF3B6, EEF1G, RPL11, ANKRD34C, KCTD5, HNRNPAB, HSPA8, EIF4B, PABPN1, STOML1, SF3A1, ACTB, POP1, LIMA1, PNPT1, SNRPD2, DHX9, TRA2B, SLC25A5, CAPZB, CGB1, CPS1, LAMA3, NAP1L1, ANXA2, PRKDC, SAP18, RNF43, HNRNPM, DSP, PKD1, ACTN4, NOA1, TRHDE, SNRPD1, RPL22, CLTC, RASA3, ACTN1, RAI14, XRCC6, CNGB1, PLS3, TRAF3, PPP1R18, RPL12, MVP, RPL24, MATK, PALM2AKAP2, DBN1, TUBB2A, MYO1E, MYO1B, UBA52, EIF3A, HSPA1A, CALD1, HNRNPA3, RPLP2, DDX3X, YBX1, RPL31, RPS3, MYL6, CCT5, LIG1, COPE, RPL27A, RPL9, RPS8, OS9, CTTN, GAPDH, LRPPRC, BCR, SNRPC, RGS14, S100A16, RPL14, EIF3K, PABPC1, BCCIP, NOP58, MRPL49, GDF15, SNRPA, PTPRB, ADCK5, LGALS1, TAGLN2, XRCC5, TMOD3, TUBA1B, RAB1A, ZNF717, YWHAB, RPS9, SNRPB, EIF3E, LDHA, NONO, RPS28, NEXN, H2BC3, RPL18, STXBP2, MCOLN2, THRAP3, H2AC6, RPL3, SF3B3, FLNB, SYNE1, RPS18, EEF1B2, HSD17B10, AP2B1, LRRC59, EHMT1, MYL12A, RPL19, RPL35, PTBP1, EEF1D, ARHGEF38, ACTR3, RPL30, BSG, SLC1A5, TAB1, SPTBN1, ERH, HNRNPUL2, H1-2, ALYREF, RPL7, ATP10A, IKBIP, PANX2, NUCLEOLIN, SLC25A6, GNL3, TFRC, ILF3, CYP19A1, DDX49, ACTA2, IQGAP1, HNRNPD, PLEC, SMC4, TTN, OSBPL9, RPL26L1, LRP2BP, SNRPA1, HNRNPC, KPNB1, CANX, SSBP1, TPP2, SF3B2, DHX15, RPS6, G3BP1, PRSS1, ATP5F1A, SF3B1
